Paper: PMC5511279
Gene lists read by software from the paper's tables and supplementary files (Rummagene). Names were converted to human gene symbols, whatever the organism studied; row order is not kept.

Column: 41598_2017_5819_MOESM2_ESM.csv--Gene_Symbol
Caption: 7% after matching to 911 trustworthy entries within the Osteosarcoma Database (seen in Fig. **S2**)  Table S2
Genes (2197): A2M AACS AASS ABAT ABCA1 ABCA5 ABCA8 ABCC4 ABCC6 ABCD3 ABHD14B ABHD2 ABI3BP ABLIM1 ACADM ACAT2 ACKR3 ACLY ACOX2 ACOX3 ACP6 ACSL1 ACSL3 ACSL4 ACSS2 ACTA2 ACTG2 ACTRT3 ACVR1 ACYP1 ACYP2 ADAM12 ADAM19 ADAM9 ADAMTS1 ADAMTS12 ADAMTS15 ADAMTS17 ADAMTS2 ADAMTS5 ADAMTS6 ADAMTS8 ADAMTSL1 ADCY1 ADCY7 ADGRA2 ADGRD1 ADGRE1 ADGRG1 ADGRG6 ADGRG7 ADGRL1 ADGRL4 ADORA2B ADPRH ADRB2 ADSS1 AEBP1 AFAP1 AFAP1L2 AFDN AFF3 AFF4 AGMAT AGTR1 AHNAK AHNAK2 AIF1L AJAP1 AJUBA AK2 AK4 AK5 AKAP12 AKAP8L AKIP1 AKR1C1 AKR1C2 AKR1C3 AKR1E2 AKT3 ALDH1A2 ALDH2 ALDH3A1 ALDH3A2 ALG9 ALPK2 ALX1 AMIGO2 AMIGO3 AMPD3 ANAPC16 ANGPTL2 ANGPTL4 ANK2 ANKFN1 ANKRD1 ANKRD12 ANKRD20A1 ANKRD23 ANKRD28 ANKRD29 ANKRD33B ANKRD35 ANKRD46 ANKS1B ANO10 ANO4 ANO5 ANPEP ANTXR2 ANXA1 ANXA3 ANXA6 AOX1 AP1S2 AP1S3 AP4M1 APBA1 APBB1IP APBB2 APCDD1 APCDD1L APH1B APOL6 APOOL AREG ARFGEF3 ARHGAP18 ARHGAP22 ARHGAP26 ARHGAP28 ARHGAP42 ARHGAP44 ARHGDIA ARHGEF26 ARHGEF28 ARHGEF3 ARHGEF39 ARL14 ARL6IP5 ARMC8 ARMCX2 ARMCX4 ARNT ARRDC4 ARSJ ASPH ASPNAT ASPSCR1 ASRGL1 ASS1 ATAD2 ATAD2B ATF3 ATL1 ATOH8 ATP10A ATP10D ATP1B1 ATP2C1 ATP5MF-PTCD1 ATP8B1 ATRNL1 ATRX ATXN3 AUTS2 B3GALT2 B3GLCT B3GNT5 BAALC BACE2 BACH2 BAGE BAIAP2L1 BAMBI BARX1 BCAP29 BCHE BCL10 BCL11A BCL2L1 BCL2L11 BCOR BDH2 BDKRB1 BDNF BEND4 BEX2 BEX4 BGN BHLHE41 BHMT2 BICD1 BIRC3 BIRC5 BLOC1S2 BLTP3A BMP2 BMP7 BMP8B BMPER BMPR1B BNC1 BNC2 BRINP3 BRWD1 BTBD19 BTG3 C10orf143 C11orf96 C12orf75 C14orf132 C17orf100 C1GALT1 C1RL C1S C1orf198 C1orf54 C1orf56 C21orf58 C21orf91 C22orf39 C2orf15 C2orf68 C3orf52 C4orf33 C5orf34 C6orf141 C7orf57 C8orf34 C8orf48 C8orf58 CA12 CA2 CA3 CAB39L CABLES1 CABYR CACNA2D1 CADM1 CADM3 CALD1 CALHM2 CALHM5 CAMK1D CAMK2N1 CAMTA1 CAPG CAPN2 CARD10 CASK CASP4 CASP6 CASZ1 CATSPERT CAV1 CAV2 CAVIN1 CAVIN3 CBLB CBLN2 CBS CBX2 CBX7 CCAR2 CCBE1 CCDC102B CCDC144A CCDC190 CCDC25 CCDC3 CCDC71L CCDC74A CCDC8 CCDC80 CCDC85C CCDC9B CCL20 CCL28 CCN2 CCNA1 CCNB1IP1 CCND1 CCND2 CCT5 CD109 CD163L1 CD200 CD24 CD248 CD274 CD2AP CD36 CD44 CD55 CD59 CD83 CD99L2 CDC42EP3 CDC42EP5 CDC7 CDCA7 CDCP1 CDH11 CDH12 CDH13 CDH18 CDH2 CDH4 CDK17 CDK19 CDK5R1 CDKN1A CDKN2C CDO1 CDON CEBPG CELSR2 CEMIP CEMIP2 CENPQ CEP15 CEP170 CEP19 CEP68 CEP70 CEP72 CEP85 CEPT1 CFAP251 CFAP263 CFAP46 CFAP97 CFH CFI CGAS CGN CGREF1 CH25H CHD2 CHD6 CHD7 CHD9 CHFR CHKA CHKB CHMP4C CHN1 CHN2 CHRDL1 CHRFAM7A CHRNA1 CHST1 CHST13 CHST15 CHST2 CHSY3 CIAO1 CKB CKMT1A CKMT2 CLDN11 CLEC11A CLEC2B CLIC5 CLIC6 CLIP2 CLIP3 CLMP CLN5 CLN8 CLU CMBL CMTM3 CMTM8 CNIH3 CNKSR2 CNKSR3 CNTN4 CNTNAP3 COA1 COA5 COBLL1 COCH COL10A1 COL11A1 COL12A1 COL13A1 COL16A1 COL1A1 COL1A2 COL22A1 COL23A1 COL24A1 COL3A1 COL4A1 COL4A2 COL4A3 COL4A4 COL4A5 COL5A1 COL5A2 COL6A1 COL6A2 COL6A3 COL8A1 COL8A2 COLEC12 COMP COPZ2 CORIN CORO2B COX7A1 COX7B2 CPE CPEB2 CPED1 CPM CPPED1 CPS1 CPVL CRABP2 CRACD CRACR2A CREB5 CRIP1 CRLF1 CRYAB CSAG2 CSGALNACT1 CSPG5 CSRNP3 CT47A1 CTAG1A CTAG2 CTDSPL2 CTHRC1 CTNND1 CTSB CTSC CTSK CTSO CTSZ CUX1 CXADR CXCL13 CXCL14 CXCL3 CXCL5 CXCL8 CYB5A CYCS CYP1A1 CYP1B1 CYP24A1 CYP26B1 CYP2U1 CYP39A1 CYP51A1 CYRIA CYRIB CYS1 CYTL1 DACT1 DALRD3 DAPK1 DBP DCAF16 DCAF7 DCBLD1 DCBLD2 DCLK1 DCN DCP2 DDB2 DDR1 DDX18 DDX3Y DDX43 DENND1A DENND2A DENND5B DEPDC1 DEPTOR DEUP1 DGAT2 DGKA DGKD DGKE DGKH DGKI DHCR7 DHRS2 DHRS3 DIAPH2 DIPK1A DIRAS3 DIS3L2 DIXDC1 DKK2 DLC1 DLL1 DLX2 DLX4 DLX6 DMP1 DMRT2 DMRT3 DNAAF2 DNAAF4 DNAH10 DNAI3 DNAJB4 DNAJC10 DNAJC18 DNAJC22 DNAJC3 DNAJC9 DNALI1 DNASE1L1 DNM1 DOCK1 DOCK10 DOCK3 DOCK4 DOCK5 DOCK9 DOK5 DOK6 DOK7 DPF3 DPY19L2 DPYSL2 DPYSL4 DRP2 DSC2 DSCC1 DSE DSEL DSG2 DSP DTD1 DTX4 DUSP15 DUSP16 DUSP23 DUSP4 DUSP5 DUSP6 E2F2 EBF2 EBF3 EBP EDEM3 EDIL3 EDN1 EDNRA EEA1 EEF1A2 EFHD1 EFNA1 EFNA5 EFNB2 EFS EGF EGFR EGLN3 EGR1 EGR2 EHD2 EHD3 EHF EHHADH EID3 EIF1 EIF1AY EIF2AK1 EIF2AK4 EIF3C ELFN2 ELMO1 ELMOD1 ELOVL6 ELOVL7 EMB EMILIN1 EMILIN2 EML6 EMP1 EMP2 EMP3 EMX2 EN1 ENDOD1 ENG ENOSF1 ENOX1 ENPEP ENPP1 ENPP2 ENTREP2 ENY2 EOGT EOMES EPAS1 EPB41 EPB41L2 EPB41L3 EPB41L4A EPB41L4B EPCAM EPDR1 EPG5 EPHA2 EPHA5 EPHB1 EPHX4 EPS15L1 EPYC ERAP1 ERCC6 EREG ERFE ERG28 ERICH1 ERLIN2 ERVMER34-1 ESR1 ESYT1 ETS2 ETV1 EVA1A EVI2A EVI2B EXPH5 EYA2 EYA4 F2R F2RL1 F2RL2 FABP3 FABP4 FABP5 FADS2 FAM107A FAM114A1 FAM114A2 FAM117B FAM133A FAM135A FAM149A FAM169A FAM171B FAM20A FAM221A FAM43A FANCL FAP FAR2 FARP1 FAS FASN FAT1 FAT3 FBLIM1 FBLN1 FBLN2 FBLN5 FBN1 FBXL13 FBXL5 FBXL7 FBXO25 FBXO32 FBXO9 FCMR FDFT1 FDPS FECH FERMT1 FEZ1 FGF1 FGF13 FGF18 FGF5 FGFBP2 FGFR2 FGFR3 FHIP2A FHL1 FHOD3 FIBIN FIGN FJX1 FKBP11 FKBP1B FKBP5 FLG FLRT3 FMN1 FMNL3 FMO3 FMR1NB FN1 FNBP1L FNDC1 FNDC3A FNDC4 FOLH1 FOS FOSB FOXC2 FOXD1 FOXF1 FOXG1 FOXL2 FOXO1 FOXP1 FOXQ1 FOXR1 FPR1 FRAS1 FRMD3 FRMD4A FRMD5 FSCN1 FSTL3 FSTL5 FTH1 FUCA1 FXR1 FXYD5 FXYD6 FYN FZD1 FZD3 FZD7 FZD8 GABRA5 GABRB2 GABRE GAD1 GADD45G GAGE1 GAGE12B GAGE12F GAL GALC GALNT1 GALNT10 GALNT15 GALNT4 GALNT5 GALNT6 GALNT7 GAP43 GARRE1 GAS1 GAS6 GASK1B GATA2 GATA6 GATAD2B GATM GBP2 GBP3 GCA GCG GCNT1 GCNT2 GDF11 GDF15 GDNF GFPT2 GFRA1 GGA2 GGACT GIGYF2 GIPC2 GJA1 GJA3 GKAP1 GLIPR1 GLIPR2 GLIS1 GLMP GLRX GLT8D2 GNAI2 GNAS GNAZ GNG11 GNG4 GNPTAB GOSR2 GPAT2 GPATCH2 GPHN GPM6A GPM6B GPR137B GPR137C GPR27 GPR68 GPR85 GPRC5A GPRC5B GPX3 GPX4 GPX7 GPX8 GRAMD2B GRB14 GRIA1 GRIA3 GRK3 GSAP GSN GSTA4 GSTK1 GSTO1 GSTO2 GUCY1A2 GUCY1B1 GULP1 GYG2 H1-2 H2AC11 H2AC17 H2AC18 H2AC25 H2AC4 H2AC6 H2AC7 H2BC12 H2BC12L H2BC21 H2BC5 H2BC9 H3C10 H4C1 H6PD HACD4 HAPLN1 HAS2 HAS3 HBEGF HCFC1R1 HDAC5 HDAC8 HDAC9 HEMK2 HENMT1 HEPH HERC5 HES1 HEY1 HEY2 HFE HGF HHEX HHIP HHIPL2 HIP1 HIPK2 HIVEP1 HIVEP3 HLA-DMA HLA-DPA1 HLA-DRA HLA-DRB1 HLTF HMGA2 HMGCR HMGCS1 HMOX1 HNF4G HNMT HNRNPA1 HOMER2 HOMER3 HOPX HOXA13 HOXB3 HOXB9 HOXC13 HOXD1 HOXD10 HOXD11 HOXD13 HPSE HS2ST1 HS3ST1 HS3ST3B1 HS6ST2 HSD17B12 HSD17B2 HSD17B6 HSPA12A HSPA2 HSPB1 HSPB3 HSPB8 HTR7 HTRA1 HUNK HYI IAH1 IBSP ID1 ID3 ID4 IDH1 IDI1 IFI16 IFI27 IFI30 IFI6 IFIH1 IFIT1 IFIT2 IFITM1 IFRD1 IGF2BP1 IGF2BP3 IGFBP2 IGFBP3 IGFBP4 IGFBP5 IGFBP7 IGFN1 IGSF3 IGSF5 IL13RA2 IL16 IL17RB IL17RD IL1R1 IL24 IL31RA IL6 IL6R IL7 IL7R ILDR2 IMPA2 INAVA INHBA INHBB INHBE INO80C INPP4A INPP5F INSC INSIG1 INTS4 IQCE IQGAP2 IRAK2 IRAK4 IRS2 IRX1 IRX3 ISG15 ISLR ITCH ITGA1 ITGA10 ITGA2 ITGA4 ITGA5 ITGB1BP1 ITGB8 ITGBL1 ITPRIP JADE3 JAG2 JAKMIP2 JAM2 JAM3 JARID2 JCAD JMJD1C JPH1 JPH2 JPH3 KALRN KANSL1L KBTBD11 KCNB1 KCNE4 KCNG3 KCNJ15 KCNJ2 KCNJ6 KCNJ8 KCNK2 KCTD10 KCTD12 KCTD21 KDELR3 KDM2A KDM3A KDM5A KDM5D KDM6A KIAA0408 KIAA1549L KIAA1586 KIAA1671 KIAA1958 KIF26A KIF26B KIF3C KIT KLF10 KLF12 KLF5 KLF6 KLHDC10 KLHL13 KLHL14 KLHL15 KLHL23 KLHL5 KMT2A KRABD1 KRT14 KRT18 KRT19 KRT31 KRT34 KRT8 KRT80 KRTAP1-1 KRTAP1-5 KRTAP2-3 KSR1 KYNU L2HGDH LAMA1 LAMA4 LAMA5 LAMB1 LAMB3 LAMC1 LAPTM4B LBH LDLR LEF1 LGALS8 LGMN LHX2 LHX4 LHX8 LHX9 LIMCH1 LIMS1 LIMS3 LIN28B LIN52 LIN7A LIPG LMBR1 LMCD1 LMLN LMO3 LMO4 LMO7 LNPK LNX1 LOC100533997 LOC389831 LONRF2 LONRF3 LOX LOXL1 LOXL3 LOXL4 LPAR1 LPAR6 LPCAT2 LPIN1 LPL LPXN LRATD1 LRATD2 LRIG1 LRIG3 LRP1 LRP4 LRRC1 LRRC17 LRRC2 LRRC32 LRRC34 LRRC8C LRRN1 LRRN3 LRRTM2 LSAMP LSS LTBP1 LTBP2 LURAP1L LVRN LXN LY6K LY96 LZTS1 MAB21L2 MACIR MACROD1 MACROD2 MAF MAFK MAGEA1 MAGEA10 MAGEA11 MAGEA2 MAGEA3 MAGEA6 MAGEA9 MAGEB2 MAGEC1 MAGEC2 MAGED4 MAGI1 MAL2 MAN1A1 MAN1C1 MANEAL MANSC1 MAOA MAP1A MAP1B MAP2 MAP3K1 MAP3K5 MAP4K4 MAP9 MAPDA MARCHF3 MARCHF4 MARCKS MARK1 MARVELD1 MAST4 MATN3 MB MB21D2 MBTD1 MCAM MCM3 MCOLN2 MDC1 MDFIC MDM2 MEAK7 MECOM MED30 MEF2C MEGF10 MEGF6 MEIOC MEIS1 MELTF MEOX2 MERTK MEST MET MFAP2 MFAP5 MGARP MGAT4A MGLL MGMT MGST1 MGST2 MICA MICAL1 MICAL2 MICB MICOS10 MICU3 MIF4GD MIMS2 MIOS MIPOL1 MITF MLF1 MLKL MLPH MMAA MMAB MME MMP13 MMP14 MMP16 MMP19 MMP2 MMP3 MOB3A MOB3B MOCOS MOK MORC4 MOSMO MPDZ MPG MR1 MRAS MRGPRF MRPL43 MRPS11 MRPS30 MSH2 MSH6 MSMO1 MSRB3 MSX2 MT1E MT1F MT1G MT1H MT1M MT1X MTAP MTBP MTERF2 MTF2 MTHFD2 MTUS1 MUC15 MVD MVP MXRA7 MXRA8 MYADM MYEF2 MYL9 MYLIP MYO1B MYO1D MYO5B MYOF N4BP2L1 NAA11 NAAA NAB1 NAGK NAGS NAMPT NANOS1 NAP1L2 NAP1L3 NAP1L5 NARF NASP NAT1 NAV1 NAV2 NAV3 NBEA NBPF4 NCALD NCAM1 NCEH1 NCOA1 NCS1 NDN NDNF NDRG1 NDUFV1 NEBL NEDD4 NEDD4L NEFH NEFL NEGR1 NEK6 NET1 NETO1 NEURL1B NF1 NFASC NFE2L3 NFIB NFIC NFKBIA NHS NHSL1 NIBAN1 NIBAN2 NID2 NIPAL2 NIPBL NKAPL NKX2-1 NKX2-2 NKX3-2 NLGN4Y NLRC5 NME5 NMRK1 NMU NNMT NOVA1 NOX4 NPC1 NPPB NPR2 NPTX1 NQO1 NR1D2 NR2F1 NR3C1 NRBP2 NREP NRG1 NRP1 NRXN2 NSDHL NT5DC2 NT5E NTSR1 NUB1 NUDCD1 NUDT11 NUDT12 NUDT7 NUMB NUP153 NUP210 NXF2 OAS2 OASL OCIAD2 OCLN OGA OGFRL1 OLFML2A OLFML2B OLFML3 ONECUT2 OPN3 ORMDL2 OSBPL10 OSBPL6 OSMR OSR1 OSR2 OSTF1 OTUD1 OTUD7B OTULINL P2RX5 P3H2 P4HA3 PABPC4L PADI3 PAK1 PALLD PALM2AKAP2 PAMR1 PANX3 PAPPA PAPSS2 PAQR5 PARD6B PARP12 PARVA PARVB PATJ PATZ1 PAWR PAX3 PAX6 PAX9 PBX4 PCBD1 PCBP2 PCDH10 PCDH19 PCDH20 PCDH7 PCDH9 PCDHB16 PCLO PCOLCE2 PCSK5 PCSK9 PCYOX1 PCYT1A PCYT2 PDE10A PDE3A PDE5A PDGFRB PDK1 PDK3 PDLIM1 PDLIM2 PDLIM3 PDLIM5 PDZD2 PDZRN3 PEAR1 PEG10 PELI2 PER1 PEX13 PEX7 PF4 PFKP PGAP2 PGF PHF10 PHF11 PHF14 PHF20L1 PHGDH PHLDA1 PHLDA2 PHLDB2 PI15 PIEZO2 PIGB PIK3C2B PIR PITPNC1 PITPNM3 PITX2 PKIA PKIG PKP1 PKP2 PLA2G4A PLA2G4C PLA2G5 PLAAT1 PLAAT3 PLAAT4 PLAC8 PLAC9 PLAGL1 PLAGL2 PLAT PLAU PLAUR PLD1 PLD5 PLEKHA2 PLEKHA4 PLEKHF2 PLEKHG1 PLEKHG4 PLEKHG4B PLEKHH2 PLIN3 PLOD2 PLPP3 PLPP4 PLPP5 PLS1 PLXDC2 PLXNA2 PLXNA3 PLXNC1 PM20D2 PMEPA1 PML PNMA8A PNOC PNP PNPLA3 PNPLA4 PODXL PODXL2 POLR2J2 POPDC3 POSTN POTEG POU2F1 POU2F2 POU3F3 POU4F1 PPA2 PPAT PPFIBP1 PPM1E PPM1L PPP1R14C PPP1R3E PPP1R7 PPP1R9A PPP2R2C PPP2R3A PPP4R4 PPP6C PRAME PRDM1 PRDM11 PRDM13 PRDM2 PRDX2 PRICKLE1 PRICKLE2 PRIM1 PRKAA2 PRKACB PRKAG2 PRKCE PRKCH PRKD3 PRMT2 PROCR PROM1 PROS1 PROSER2 PRR16 PRR5L PRRX1 PRSS12 PRSS23 PRTG PRUNE1 PRUNE2 PRXL2A PSIP1 PSMA5 PSMB9 PSME1 PSMG4 PSTPIP2 PTBP2 PTCD3 PTCH1 PTEN PTGDS PTGER2 PTGER4 PTGES PTGFR PTGFRN PTGIS PTGR3 PTGS1 PTH2R PTHLH PTK2 PTN PTPN12 PTPN22 PTPN4 PTPN9 PTPRF PTPRG PTPRJ PTPRK PTPRR PTPRZ1 PTX3 PUS7L PXDN PXMP2 PXYLP1 PYCARD QDPR QKI QPRT RAB27A RAB27B RAB38 RAB3B RAB9B RABL2A RABL3 RAC2 RAD9A RAI2 RALA RAMP1 RAP1GAP2 RAP1GDS1 RAPGEF4 RARB RARRES1 RASA1 RASA4 RASAL2 RASEF RASGRF2 RASSF2 RASSF3 RASSF5 RB1 RBBP6 RBM20 RBM5 RBP1 RBP4 RBP7 RBPJ RBPMS RCAN2 RCN3 RDH10 REEP1 REL RERG RETREG1 RFLNA RFLNB RFXAP RGMB RGS10 RGS17 RGS20 RGS3 RGS4 RHBDF1 RHEB RHPN2 RIMKLB RIPK4 RIPOR3 RMDN1 RMND5A RNASE4 RNASEL RNF114 RNF128 RNF144A RNF145 RNF150 RNF157 RNF175 RNF44 RNH1 ROR1 ROR2 RPL13 RPL22L1 RPL31 RPL39L RPS21 RPS27 RPS4Y1 RPS6 RPS6KA1 RPS6KA2 RPS6KA5 RRAGD RTN1 RUBCNL RUMY1 RUNDC3B RUNX1T1 RUNX2 RUNX3 S100A16 S100A2 S100A3 S100A4 S1PR3 SAC3D1 SALL1 SALL3 SAMD3 SAMD4A SAMD5 SAMD9L SAP30L SAR1A SAT1 SATB1 SATB2 SCAND3 SCARA3 SCD SCG5 SCIN SCLY SCN3A SCN8A SCN9A SCUBE3 SDC1 SDC2 SDCCAG8 SEC14L1 SEC14L2 SEC16B SEC24D SEC61B SELENBP1 SELENOP SELENOW SEMA3B SEMA3C SEMA4D SEMA5A SEMA6D SEMA7A SEPHS1 SEPTIN11 SERINC2 SERINC5 SERP2 SERPINA1 SERPINB1 SERPINB2 SERPINB8 SERPINE1 SERPINE2 SERPINF1 SERPINH1 SESN3 SETD6 SFMBT2 SFRP1 SFRP4 SFXN3 SGCD SGCE SGIP1 SGK1 SGMS2 SH2D4A SH3BGRL3 SH3PXD2A SH3PXD2B SH3RF1 SH3RF2 SH3RF3 SH3YL1 SHISA2 SHOC1 SHOX2 SHTN1 SIAE SIK1 SIKE1 SIM1 SINHCAF SIPA1L2 SIX2 SKIDA1 SKP2 SLAIN1 SLC10A4 SLC12A7 SLC16A10 SLC16A2 SLC16A4 SLC16A6 SLC1A1 SLC20A1 SLC22A23 SLC22A4 SLC25A16 SLC25A27 SLC25A43 SLC26A4 SLC27A2 SLC2A10 SLC2A14 SLC2A3 SLC2A8 SLC31A2 SLC35E4 SLC35F2 SLC35F4 SLC35F5 SLC38A4 SLC38A5 SLC38A6 SLC39A13 SLC39A14 SLC39A6 SLC39A8 SLC43A3 SLC44A2 SLC44A3 SLC44A5 SLC46A3 SLC5A3 SLC66A3 SLC6A15 SLC7A11 SLC8A1 SLC8A3 SLC9A1 SLC9A7 SLCO1B3 SLCO3A1 SLCO4A1 SLFN5 SLIT2 SLITRK5 SLN SMAD3 SMAD6 SMAGP SMARCA1 SMIM13 SMIM29 SMIM3 SMIM7 SMOC1 SMPD3 SMPDL3A SMTN SMURF2 SMYD3 SNAP25 SNAPC1 SNCA SNED1 SNTB1 SNTB2 SNX19 SOBP SOCS2 SOCS5 SOD2 SORL1 SOST SOX11 SOX13 SOX4 SOX7 SP7 SPANXA1 SPANXB1 SPANXC SPARC SPATA13 SPATA18 SPATS2L SPESP1 SPHK1 SPIN3 SPINK1 SPMIP4 SPOCD1 SPP1 SPRED1 SPRY1 SPSB1 SPTLC3 SPTSSA SPX SQOR SRGAP1 SRGAP2 SRGN SRPX SRPX2 SRR SRSF12 SRSF3 SS18L1 SSPN SSR3 SSTR1 SSX1 SSX2 SSX2IP SSX3 SSX4 ST6GAL2 ST6GALNAC3 ST6GALNAC5 ST8SIA2 STAC STAM2 STARD10 STARD4 STC1 STEAP1 STEAP1B STEAP2 STK17B STK26 STN1 STOM STON2 STOX1 STOX2 STRIP2 STX11 STXBP5 STXBP6 SUCLG2 SUGCT SULF1 SULF2 SULT1B1 SUN1 SUPT16H SUSD4 SV2A SWAP70 SYCP2 SYK SYNC SYNE1 SYNE2 SYNGR1 SYNGR2 SYNGR3 SYNM SYNPO2 SYPL2 SYT1 SYT7 SYTL2 SYTL5 TAB2 TACSTD2 TAF9B TAGLN TAGLN3 TAP2 TBC1D1 TBC1D19 TBC1D2 TBC1D31 TBC1D8 TBC1D8B TCEA2 TCEAL7 TCF12 TCF21 TCFL5 TCHH TDO2 TDRKH TDRP TECR TENM1 TENM2 TENM4 TENT5A TENT5C TES TET1 TET3 TEX15 TFAP2A TFAP2C TFB1M TFPI TFRC TGFA TGFB1I1 TGFB2 TGFBI TGFBR2 TGM2 THBD THBS1 THBS2 THEMIS2 THRB THSD4 THSD7A THY1 THYN1 TIAM1 TICAM2 TIGD1 TIMP1 TIMP2 TIMP3 TK2 TLCD3A TLCD4 TLE1 TM2D2 TM4SF1 TM7SF2 TMBIM1 TMEM100 TMEM106A TMEM108 TMEM117 TMEM119 TMEM120A TMEM150A TMEM154 TMEM158 TMEM178A TMEM200A TMEM200C TMEM204 TMEM205 TMEM254 TMEM255A TMEM35A TMEM47 TMEM87A TMEM98 TMOD2 TMT1A TMT1B TMTC1 TMTC2 TMX3 TNC TNFAIP2 TNFAIP6 TNFRSF10D TNFRSF11A TNFRSF19 TNFRSF9 TNFSF4 TNIK TNIP1 TNNT1 TNS1 TOX TOX3 TP53 TP53I3 TPBG TPD52 TPD52L1 TPK1 TPTE TRAM1L1 TRHDE TRIM13 TRIM22 TRIM34 TRIM36 TRIM5 TRIM59 TRIM6 TRIM61 TRNP1 TRPV2 TSC22D3 TSHZ3 TSLIG3A TSPAN12 TSPAN15 TSPAN2 TSPAN31 TSPAN5 TSPO TST TTC33 TTC39C TTC9 TUBA1A TUBB2A TUBB2B TUBB6 TUBD1 TUFT1 TUG1 TUSC3 TUT7 TWIST2 TXNDC16 TXNL1 TYRP1 UACA UAP1 UBAP2L UBASH3B UBE2D3 UBE2L6 UBE2QL1 UCHL1 UGP2 UNC5A UNC5D UNG UNK UNKL UROS USP1 USP31 USP33 USP37 USP44 USP49 USP9Y UTP23 UTY VAMP5 VAMP7 VAT1L VCAN VEGFC VEPH1 VGLL3 VIM VPS26B VSNL1 VWA5A VWA8 WARS2 WASF3 WBP1L WDR41 WDR72 WIF1 WIPF1 WIPI1 WNK3 WNT11 WNT5A WNT5B WSB1 WT1 WWTR1 XAGE1A XG XYLT1 YBEY YPEL1 ZBED1 ZBED11 ZBED3 ZBED8 ZBTB10 ZBTB16 ZBTB26 ZBTB4 ZBTB46 ZBTB7C ZC3HAV1L ZDHHC14 ZDHHC15 ZDHHC9 ZFAND5 ZFP36L1 ZFPM2 ZFY ZFYVE28 ZHX2 ZIC1 ZIC2 ZIC5 ZMAT3 ZNF106 ZNF114 ZNF117 ZNF140 ZNF165 ZNF25 ZNF256 ZNF30 ZNF300 ZNF365 ZNF367 ZNF415 ZNF423 ZNF43 ZNF430 ZNF469 ZNF492 ZNF506 ZNF512B ZNF518A ZNF519 ZNF550 ZNF561 ZNF585B ZNF618 ZNF626 ZNF664 ZNF677 ZNF704 ZNF711 ZNF738 ZNF804A ZNF829 ZNF85 ZNF880 ZNF883 ZNF93 ZNRF1 ZNRF2 ZSCAN18 ZSCAN31 ZSWIM5 ZXDA ZXDB ZYG11A ZYX
